Gene lists read by software from the paper's tables and supplementary files (Rummagene). Names were converted to human gene symbols, whatever the organism studied; row order is not kept.

Genes (10): CDH23, CIB2, CIB3, LHFPL5, LOXHD1, PCDH15, TMC1, TMC2, TMIE, TOMT
Column: v1.xml-Table_1-Unnamed_0

Paper: PMC9177625
